Gene lists read by software from the paper's tables and supplementary files (Rummagene). Names were converted to human gene symbols, whatever the organism studied; row order is not kept.

Genes (161): ABCA1, ABCG1, ACVR2A, ADA, ADAM17, ADK, AGO2, AGO3, AGTPBP1, AKT3, ANKRD44, APP, ARHGAP18, ARPC3, ATG10, ATP11B, ATP5MC2, ATP5PF, ATP6V0A1, ATRN, AUTS2, BACH2, BATF3, BAZ2B, BBOF1, BCL2, BRIX1, C2orf76, CAMK4, CAMKMT, CBLB, CDKAL1, CEBPZ, CEBPZOS, CFAP36, CFAP99, CLYBL, CMSS1, CNOT6L, COCH, COX20, CPEB2, DDHD1, DDX21, DIAPH2, DMXL1, DOCK3, DTWD1, DZIP3, EIF1B, EPB41, EXOC4, EXOC6B, EXT1, FAM204A, FANCC, FHIT, FNIP1, FRA10AC1, GRAP2, GRPEL2, GUF1, HIPK2, HMGN3, HNRNPH3, HSPE1, ICE2, IFT88, IMMP1L, IMMP2L, INPP4B, INSR, ITGAE, ITGAV, JAZF1, KIFAP3, KIT, KLHL15, KLHL29, KTN1, LCLAT1, LRPPRC, LRRC39, LSM5, MAGOH, MAML3, MANEAL, MAST4, MED13L, METTL9, MGST2, MNAT1, MPP7, MYO1D, NAA16, NAA25, NDUFB2, NDUFC2, NEMF, NFIA, NSMCE2, NTNG1, NUP107, NVL, OSBPL10, OTUD6B, PARD3B, PATE1, PATJ, PAWR, PDE4B, PIGP, PLA2G12A, PPIH, PRKCE, PRKD3, PRMT3, PRPS2, RAD51B, RAN, RAPH1, RGCC, RHBDD3, RNF180, RPL22, RPL26, RPL37, RPS12, RPS25, RPS27A, SAP30, SCAPER, SDK1, SHC4, SLC23A1, SNX14, SPCS3, SS18L2, SSBP2, SSH2, STAG1, SUB1, SUZ12, SYCP3, TAFA2, TBC1D4, TGFBR3, TOMM20, TOX, TRMT13, TRPS1, TTC14, TTC21B, UEVLD, UHRF2, USP37, VPS29, WIF1, ZEB1, ZNF41, ZNF608
Column: DataSheet_1.xlsx-CD8_D15-Unnamed_7
Caption: and 39 at day 15 (14 upregulated and 25 downregulated) ( Figure 3A ; **Supplementary File 1**)  Click here for additional data file

Genes (501): ABCA3, ABR, ABTB2, ACP2, ACSS1, ACTR1B, ADAP1, ADAR, ADCK2, ADCY4, ADCY7, ADCY9, ADPRS, AEN, AGRN, AKT1, AMPD2, ANKFY1, ANKIB1, ANKRD13D, ANKRD52, AP3D1, APEH, AQP9, ARAP1, ARFGAP1, ARHGAP21, ARHGAP4, ARHGEF11, ARHGEF2, ARID1A, ARID5A, ARIH2, ARRB1, ATAD3A, ATG16L1, ATG2A, ATG4D, ATL3, ATP11A, ATP9B, AXIN1, B3GNT3, BAG1, BATF2, BAZ2A, BRD9, BRMS1, BTBD2, BTBD6, BYSL, C11orf68, C19orf84, CAD, CAPN3, CCAR2, CCDC142, CCDC69, CCDC88B, CCL8, CDC34, CDK9, CDKN2AIP, CEBPB, CERK, CFP, CHAF1B, CHERP, CHST12, CLASRP, CLCN7, CLDN15, CLEC10A, CLIP2, CLN3, CLN8, CMPK2, CMTR1, CMTR2, CNP, CNPPD1, CRAT, CREBBP, CRKL, CSK, CTBP1, CTDP1, CTRC, CTSF, CTSZ, CTU2, CUL9, CYB561A3, DAXX, DEAF1, DENND4B, DGCR2, DHRS3, DHX38, DHX58, DNM2, DNPEP, DOK2, DPP7, DRAM1, DRG2, DTX2, DUSP10, DUSP2, DYNC1H1, DYSF, ECE1, EDC4, EHBP1L1, EHD1, EHD4, EID2, EIF2B2, ELL3, ENTR1, EP300, EPS15L1, EPSTI1, ERAP2, ERCC2, EVL, EXOC3, FAM131A, FAM20C, FARS2, FBXW5, FDXR, FES, FGD2, FIBP, FLNA, FNDC3B, FOSL2, FOXS1, FRMD4A, FRMD8, FUBP3, FYCO1, GALNS, GALNT10, GATAD2A, GATD1, GATD3, GBA2, GBP5, GDI1, GLB1L, GMEB2, GMIP, GPAT4, GPR137, GPR35, GRIPAP1, GSDMD, GTF2E1, GTPBP1, GTPBP2, H1-10, HAVCR2, HCAR1, HDAC4, HDLBP, HEMK1, HERC5, HGH1, HINFP, HIRA, HIVEP3, HK3, HMCES, HR, HSF1, HSF4, HTT, IBA57, IFFO1, IFI35, IFI44, IFI6, IFIH1, IFIT2, IFIT3, IFIT5, IGSF8, IKBKB, IKZF1, IL1RAPL1, IL23A, IL27, INPP4A, INPP5K, IPO9, IRF3, IRF5, IRF9, ISG15, ITGAX, ITPKB, KAT2B, KAT5, KCNK7, KCTD5, KHNYN, KLHDC4, KLHL12, KMT2D, KRI1, LAMP1, LAT2, LATS2, LEMD2, LGALS3BP, LIMD1, LIMK2, LMBR1L, LMO2, LRCH4, LRRC45, LYN, LYSMD2, LZTR1, MAD1L1, MAEA, MAFB, MAFG, MAP3K6, MAP7D1, MARCKSL1, MAST2, MCAT, MCF2L, MED12, MED15, MFN2, MGAT4B, MIDEAS, MIGA2, MOB3C, MOV10, MPP1, MS4A1, MSMP, MTCL1, MTHFR, MTOR, MUS81, MX1, MX2, MYBPH, MYD88, MYO9B, MYOF, NADK, NADSYN1, NAMPT, NAV1, NBEAL2, NCOR2, NDOR1, NEK8, NELFB, NFIL3, NISCH, NLRC5, NOTCH1, NPRL3, NR2C2, NSMF, NUMA1, NUP210, OAS2, OGFR, P2RX4, P3H1, PACSIN3, PANK4, PAQR4, PARM1, PARN, PARP9, PCID2, PCNX3, PCSK7, PFKFB4, PGAM5, PGAP2, PGS1, PHF1, PHF2, PHLDB1, PI4KA, PI4KB, PIEZO1, PIK3AP1, PIM3, PINK1, PIP4K2A, PIP4P1, PITPNA, PITPNM2, PKN1, PLCB2, PLEC, PLOD3, PLSCR1, PNPLA7, PNPT1, POLL, PPFIA1, PPIL2, PPP2R5B, PRICKLE3, PRKCD, PRR5, PRX, PSMF1, PTGER4, PTOV1, RAB43, RAB9A, RABEP2, RAPGEF1, RASA3, RBCK1, RBM43, RCC2, REC8, RELT, RESF1, RFNG, RGS14, RGS19, RHBDF2, RIC1, RIN2, RIPK1, RNF114, RNF122, RNF19B, RNF213, RNF6, RNPEP, RNPEPL1, RRBP1, RREB1, RSAD2, RTP4, RUSC1, RXRA, SACK1H, SAMD9, SART1, SBF1, SBNO2, SCLY, SCYL1, SDC3, SEC31B, SELENOO, SEMA4B, SERTAD1, SH3BP2, SH3TC1, SHD, SIDT2, SIGLEC1, SIN3B, SLBP, SLC12A7, SLC12A9, SLC15A4, SLC25A19, SLC25A28, SLC25A38, SLC27A4, SLC2A6, SLC2A8, SLC35B2, SLC49A3, SLC66A1, SMAD7, SMARCA4, SMG9, SMIM33, SMPD4, SNAP29, SNAPC4, SNRNP200, SOCS6, SORL1, SP110, SPTA1, SPTAN1, SPTBN1, SRP68, SRRT, STARD3, STARD7, STAT1, STAT2, STAT5A, STAT5B, STAU1, STING1, STN1, STOML1, STRADA, STRN4, SUSD6, SYNGR2, SYT7, SZT2, TACSTD2, TAF1C, TAGAP, TAP1, TBC1D10B, TBC1D17, TBCD, TDRD7, TENT4A, TEP1, TFEB, TGM1, THEM6, THSD7B, TIMELESS, TMC8, TMCC1, TMCO4, TMEM106A, TMEM115, TMEM140, TMEM158, TMEM203, TMEM255A, TMEM268, TMOD2, TNIP2, TNK2, TNS3, TOM1, TOP3A, TOP3B, TPRA1, TRADD, TRAF2, TRAF4, TRAFD1, TRANK1, TRIB3, TRIM21, TRIM25, TRIM26, TRIM38, TRIM5, TRRAP, TSPAN17, TSR3, TTF2, TTLL12, TUBGCP2, TXNRD2, UBA7, UBAC1, UBALD2, UBR4, UCK1, UNC13D, UNC93B1, USP19, VAC14, VCPIP1, VPS26B, VPS52, WARS1, WDFY4, WDR1, WDR81, WRAP53, XAF1, XPO6, XYLT1, XYLT2, YWHAH, ZBTB7A, ZC3H10, ZC3HC1, ZER1, ZGPAT, ZNF26, ZNF511, ZNF672, ZNF710, ZNF821, ZNFX1
Column: DataSheet_1.xlsx-CD14_D3-Unnamed_1
Caption: and 39 at day 15 (14 upregulated and 25 downregulated) ( Figure 3A ; **Supplementary File 1**)  Click here for additional data file

Genes (657): AAMDC, AASDHPPT, ABRACL, ABRAXAS1, ACP1, ACTR10, ADAM17, ADAM32, AGFG1, AK6, AKIP1, ALG14, ALG5, ALKBH7, ALOX5AP, ANAPC11, ANAPC13, ANXA1, AP2S1, APOO, APPL1, ARPC5, ASB3, ASDURF, ATG14, ATM, ATOX1, ATP23, ATP5IF1, ATP5MC2, ATP5MC3, ATP5ME, ATP5MK, ATP5PD, ATP5PF, ATP5PO, ATP6V0E1, ATP6V1D, ATP6V1F, ATP6V1G1, ATRAID, ATXN7L3B, BAD, BAG4, BANF1, BBLN, BCL7C, BIRC2, BLTP3A, BORCS7, BRI3, BRIX1, BTD, BTF3L4, BUD31, BZW1, C11orf58, C12orf57, C15orf61, C18orf21, C18orf32, C1D, C1orf105, C1orf122, C1orf53, C4orf33, C5orf24, CAB39L, CACNA2D4, CALM2, CAMLG, CARHSP1, CASQ1, CBR4, CCDC107, CCDC146, CCDC167, CCDC59, CD3G, CD63, CDC26, CDK2AP2, CEBPZ, CEBPZOS, CEP20, CETN3, CFAP36, CFAP99, CHCHD1, CHCHD7, CHRAC1, CIAO2B, CIB1, CIRSR, CKS1B, CLDN7, CLDND1, CLTA, CMC1, CMC2, CNIH4, CNPY2, COA1, COL5A1, COMMD10, COMMD3, COX14, COX20, COX5A, COX6B1, COX7A2L, COX8A, COXFA4, CPNE3, CPS1, CRYBB1, CSKMT, CSNK1A1, CSNK2B, CST3, CSTB, CUTA, CYP20A1, CZIB, DAB2IP, DAD1, DBI, DCDC2B, DCP2, DCTN3, DCTPP1, DDX18, DDX21, DDX24, DDX46, DEGS1, DESI2, DHTKD1, DMAC1, DNAJB9, DNAJC19, DNPH1, DPCD, DPM1, DPM3, DPYSL3, DUSP12, DUSP23, DYNLRB1, DYNLT1, DYNLT3, EDF1, EIF1AX, EIF1B, EIF3E, EIF3J, EIF3M, EIF4A1, EIF4A3, EIF5A2, ELOF1, EMC4, EMC6, EMG1, ENY2, EPC1, EPHB1, ERP44, ESRRB, ETFA, ETV2, EXD1, EXOC5, EXOSC1, EXOSC8, FAM174C, FAM177A1, FANCF, FAU, FCER1G, FDX1, FHIT, FKBP11, FLYWCH2, FMC1, FTH1, FUOM, FXYD1, FXYD7, GABARAP, GABARAPL1, GABARAPL2, GALNT7, GGH, GLIPR1, GLIPR2, GLO1, GLRX, GLRX2, GLRX3, GMFG, GNAS, GNG2, GNG5, GPX4, GRPEL2, GTF2H5, H2AC20, H2AC21, H2AJ, H2AZ1, H2AZ2, H3-3A, HACD4, HAS3, HCST, HDDC2, HHEX, HIGD2A, HIKESHI, HINT2, HMCN2, HMGB1, HMGN3, HNRNPA3, HSCB, HSPB1, HSPE1, HYPK, IFT20, IGFBP6, IKBIP, IL6ST, ISCA1, ISCA2, ISCU, ITGA1, ITGA2, ITGAE, JPT1, KATNA1, KBTBD3, KCND2, KGD4, KHDC4, KIAA1143, KRTCAP2, LACTB2, LAMTOR1, LAMTOR4, LAPTM4A, LEPROTL1, LGALS1, LGALS3, LLPH, LSM1, LSM4, LSM5, LSM7, LSM8, LUZP2, LY96, LYPLAL1, LYRM7, M6PR, MAGEH1, MAGOH, MALSU1, MANF, MAP1LC3B, MAP3K15, MCEE, MCTS1, MED28, MED30, MED31, MGST1, MGST3, MICOS10, MICOS13, MIEN1, MISO1, MIX23, MOCS2, MPC2, MPHOSPH6, MPLKIP, MRPL11, MRPL14, MRPL18, MRPL20, MRPL22, MRPL27, MRPL3, MRPL30, MRPL33, MRPL34, MRPL35, MRPL39, MRPL41, MRPL42, MRPL50, MRPL51, MRPL52, MRPL53, MRPL54, MRPL55, MRPS14, MRPS16, MRPS21, MRPS23, MRPS25, MRPS28, MTERF2, MTPN, MTX1, MTX2, MYL6, MZT2B, NAA20, NAA38, NAF1, NBDY, NCAPD2, NCBP2, NDST3, NDUFA11, NDUFA12, NDUFA13, NDUFA2, NDUFA5, NDUFA6, NDUFA7, NDUFA8, NDUFAB1, NDUFB10, NDUFB2, NDUFB4, NDUFB5, NDUFB6, NDUFB7, NDUFB9, NDUFC2, NDUFS4, NDUFS5, NDUFS6, NDUFS7, NDUFV2, NEDD8, NET1, NF1, NFU1, NHP2, NIFK, NME1, NME2, NME3, NME9, NOB1, NOL7, NOP10, NOP16, NUDCD2, NUDT21, OGDH, ORMDL2, OSBPL10, OST4, OSTC, PAGR1, PAPOLA, PCBD1, PCBD2, PCMT1, PDCD10, PDCD5, PDCL3, PDE10A, PDHB, PET100, PFDN2, PFDN5, PGP, PHAX, PHF5A, PHOSPHO2, PHOX2A, PIGP, PIK3C2A, PIN4, PLEKHB1, PLGRKT, PLTP, POLB, POLR1D, POLR1H, POLR2F, POLR2G, POLR2H, POLR2I, POLR2K, POLR2L, POLR3K, PPIB, PPP1R35, PRDX1, PRDX4, PRDX5, PRELID3B, PRR14, PSENEN, PSMA3, PSMA5, PSMB1, PSMB3, PSMB4, PSMD6, PSMG2, PTK7, PTRH2, PTRHD1, PTS, PYCARD, RAB28, RAB2A, RABAC1, RAMAC, RARS2, RB1, RBM27, RBM8A, RBX1, RCBTB1, RCOR3, REX1BD, REXO2, RFC4, RFX2, RGS10, RHEB, RIDA, RNASEK, RNF180, RNF181, RNF19A, RNF7, ROMO1, RPAIN, RPL11, RPL12, RPL13, RPL14, RPL17, RPL18, RPL18A, RPL22, RPL24, RPL26, RPL26L1, RPL27A, RPL28, RPL29, RPL31, RPL32, RPL35, RPL36, RPL36A, RPL36AL, RPL37, RPL38, RPL7A, RPLP0, RPLP1, RPP30, RPS11, RPS12, RPS16, RPS18, RPS19, RPS19BP1, RPS20, RPS21, RPS25, RPS27A, RPS4X, RPS5, RPS6, RPS8, RSL24D1, RTCA, RTF1, RTRAF, RUFY2, RWDD4, S100A10, S100A11, S100A12, S100A13, S100A4, S100A5, S100A8, SAP18, SAP30, SARNP, SCAF4, SCAND1, SDHAF3, SEC11C, SEC62, SELENOM, SEPTIN7, SERP1, SF3B5, SF3B6, SH3BGRL3, SHC4, SIRT1, SIVA1, SLC23A1, SLC25A3, SLC25A4, SLC2A5, SLC30A6, SLIRP, SMDT1, SMIM26, SMYD3, SNAPIN, SNRPB2, SNRPC, SNRPD1, SNRPD2, SNRPD3, SNRPN, SNX3, SNX6, SOD1, SOD2, SON, SPA17, SPCS1, SPCS3, SRGN, SRI, SRP19, SS18L2, SSB, SSBP1, SSR1, SSR3, SSR4, STAMBP, STMP1, STYX, SUDS3, SUGT1, SUMO2, SVBP, SWI5, SYCP3, SYF2, TBC1D4, TBCB, TDG, TF, TFDP2, THAP5, THUMPD3, TIMM10, TIMM13, TIMM8A, TIMM8B, TIMM9, TM2D1, TMA16, TMA7, TMEM126A, TMEM126B, TMEM134, TMEM14A, TMEM14C, TMEM160, TMEM165, TMEM167A, TMEM208, TMEM223, TMEM50A, TMEM60, TMPRSS12, TMSB10, TOB2, TOMM20, TOMM5, TOMM6, TPK1, TPM3, TPPP3, TPRKB, TRAPPC4, TRAPPC6A, TRDMT1, TRMT10C, TRMT112, TRPT1, TSACC, TSGA10, TSPAN31, TSPO, TSTD3P, TTC32, TTL, TXNDC17, TXNL1, TXNL4A, TYROBP, UBA52, UBAC2, UBB, UBE2B, UBE2L3, UBE2S, UBLCP1, UFC1, UNC50, UQCC2, UQCC6, UQCR10, UQCRFS1, UQCRH, UQCRQ, URGCP, USP16, UTP23, UXT, VAMP4, VAMP5, VBP1, VDAC1, VMA21, VPS29, VSIG10, WASHC3, WASL, WDR83OS, WIF1, XPA, XTBD1, YBEY, YEATS4, YIPF4, ZDHHC1, ZFYVE9, ZNF207, ZNF326, ZNF593, ZNF706, ZNHIT1
Column: DataSheet_1.xlsx-CD14_D3-Unnamed_7
Caption: and 39 at day 15 (14 upregulated and 25 downregulated) ( Figure 3A ; **Supplementary File 1**)  Click here for additional data file

Genes (1847): AARS1, ABCA1, ABCA3, ABCB10, ABCB6, ABCB8, ABCC10, ABCD1, ABCF1, ABCF3, ABCG1, ABHD12, ABHD16A, ABHD17A, ABHD3, ABHD8, ABT1, ABTB2, ACAA1, ACADS, ACADVL, ACBD4, ACD, ACO2, ACOD1, ACOT7, ACOT8, ACOX3, ACP2, ACSL4, ACSL5, ACSS1, ACTG1, ACTN4, ACTR1A, ACTR1B, ACTR5, ACTR8, ACVRL1, ADA, ADAMTSL4, ADAP1, ADAR, ADCK2, ADCK5, ADCY7, ADCY9, ADGRE5, ADISSP, ADO, ADORA2A, ADORA2B, ADPGK, ADPRS, ADRM1, AEN, AFG3L2, AGRN, AHSA1, AIDA, AIP, AK2, AKAP1, AKAP17A, AKT1, ALAD, ALAS1, ALDH16A1, ALDH18A1, ALDH1A3, ALDH4A1, ALDOA, ALG12, ALG3, ALKBH4, ALKBH5, AMACR, AMPD2, ANAPC1, ANAPC2, ANKFY1, ANKMY2, ANKRD10, ANKRD13D, ANKRD52, ANKS3, ANKZF1, ANXA11, ANXA2, ANXA3, ANXA4, ANXA6, AP1S1, AP2A1, AP2A2, AP2B1, AP2M1, AP3D1, AP4B1, AP5B1, APBA3, APEH, APEX2, APH1A, APMAP, APRT, AQP9, ARAP1, ARF3, ARF6, ARFGAP1, ARFGAP2, ARHGAP1, ARHGAP17, ARHGAP27, ARHGAP4, ARHGAP45, ARHGEF10L, ARHGEF11, ARID1A, ARID3A, ARID5A, ARIH2, ARL11, ARMC5, ARMC6, ARMCX2, ARMCX6, ARRB1, ARRDC1, ARSA, ART3, ASAP3, ASB1, ASB13, ASB6, ASCC2, ASGR2, ASPSCR1, ATAD1, ATAD3A, ATF6B, ATG101, ATG16L1, ATG16L2, ATG4B, ATG4D, ATG9A, ATL3, ATOSB, ATP13A1, ATP2A2, ATP6AP1, ATP6V0C, ATP6V0D1, ATP6V1A, ATP6V1H, ATP8B4, ATPAF2, ATRIP, AXIN1, AXL, B3GALT4, B3GALT6, B3GNT3, B3GNT9, B4GALT3, B4GALT7, BAG1, BAG2, BAG3, BAG6, BAK1, BANP, BATF, BATF2, BATF3, BAZ2A, BCAP31, BCAS4, BCKDK, BCL2L15, BCL7B, BCL9L, BCS1L, BFAR, BIN1, BIN3, BLCAP, BLMH, BLOC1S3, BLOC1S4, BNIP3, BORCS6, BRD1, BRD2, BRD9, BRMS1, BRPF1, BSCL2, BTBD2, BTBD6, BTLA, BUB1, BYSL, C11orf68, C12orf43, C19orf12, C19orf38, C19orf44, C19orf47, C1GALT1C1, C1QB, C1R, C1orf74, C22orf23, C2CD2L, C3, C6orf47, CABIN1, CABLES2, CACTIN, CAD, CALD1, CALR, CAMSAP2, CAMTA2, CANT1, CAPN1, CARD11, CARD9, CARS1, CARS2, CASP7, CASP8, CBLN3, CC2D1B, CCAR2, CCDC120, CCDC134, CCDC142, CCDC22, CCDC32, CCDC51, CCDC61, CCDC69, CCDC71, CCDC86, CCDC88B, CCL2, CCL25, CCL8, CCND1, CCND3, CCR1, CCR5, CCR7, CCRL2, CCT3, CCT5, CCT7, CCT8, CD151, CD180, CD19, CD274, CD40, CD79B, CD81, CD82, CDC34, CDC37, CDC73, CDIPT, CDK5RAP3, CDK9, CDKN2AIP, CDS2, CDYL, CEBPB, CERK, CFP, CH25H, CHADL, CHCHD4, CHD1L, CHERP, CHFR, CHID1, CHMP6, CHORDC1, CHPF2, CHST12, CHTF8, CIAO3, CIAPIN1, CIC, CISH, CKB, CLASRP, CLCN7, CLDN15, CLEC10A, CLEC16A, CLIP2, CLK2, CLK3, CLN3, CLN8, CLP1, CLPTM1, CLPTM1L, CLSTN1, CMKLR1, CMPK2, CMTM7, CMTR1, CMTR2, CNDP2, CNP, CNPPD1, CNPY4, COA4, COASY, COG4, COG7, COLGALT1, COMMD7, COPB2, COPG1, COQ2, COQ4, COQ9, CORO1B, COTL1, COX15, COX7A1, COXFA4L3, CPSF1, CPSF2, CPSF4, CPT2, CRAT, CREB3, CREG1, CRELD1, CRELD2, CRKL, CSF1, CSF3R, CSK, CSRNP2, CTBP1, CTDP1, CTNS, CTSA, CTSF, CTSH, CTSZ, CTU2, CUL1, CUL4A, CUL9, CXorf38, CYB561A3, CYBB, CYBC1, CYC1, CYFIP2, CYP2S1, CYRIB, CYTIP, D2HGDH, DAPK3, DAXX, DCAF5, DCK, DCTN5, DDAH2, DDX23, DDX31, DDX39B, DDX41, DDX47, DDX54, DDX56, DEAF1, DEDD2, DEF8, DENND4B, DENND6B, DERL2, DERL3, DESI1, DEXI, DFFB, DGCR2, DGKQ, DHRS13, DHRS3, DHRS7B, DHX16, DHX30, DHX38, DHX58, DHX8, DLGAP4, DMAC2, DMAP1, DNAH12, DNAJA3, DNAJA4, DNAJB11, DNAJB4, DNAJC11, DNAJC13, DNAJC21, DNAJC5, DNASE1L1, DNM1L, DNM2, DNMT1, DNPEP, DOHH, DOK1, DOK2, DOLK, DOT1L, DPAGT1, DPF2, DPH1, DPH2, DPH7, DPP3, DPP7, DPP9, DQX1, DRAM1, DRG1, DRG2, DSCAML1, DTX2, DUSP10, DUSP5, DUSP7, DVL3, DYNC1H1, DYSF, E4F1, EBAG9, ECE1, ECPAS, ECSIT, EDC4, EDEM2, EEF1AKMT1, EEIG1, EFCAB14, EFHD2, EFTUD2, EGLN2, EGLN3, EHBP1L1, EHD1, EHMT1, EID2, EIF2AK1, EIF2B1, EIF2B2, EIF2B5, EIF2D, EIF3B, EIF3C, EIF4ENIF1, EIF4G1, EIPR1, ELAC2, ELAPOR1, ELAVL1, ELF4, ELK1, ELL, ELL3, ELMO2, ELOVL1, EMC1, EMC10, EML2, EML3, ENG, ENO1, ENSA, ENTPD6, ENTR1, EP300, EPB41L3, EPHA1, EPSTI1, ERAL1, ERAP2, ERCC2, ERLIN2, ESPL1, ESRRA, ESS2, ESYT1, ETFBKMT, ETV1, EVI5L, EXOC3, EXOSC9, EXT2, F2RL1, FADS3, FAM114A2, FAM131A, FAM185A, FAM20C, FAM222B, FAM89B, FAR2, FARP1, FARS2, FARSA, FASTK, FASTKD4, FBH1, FBXO46, FBXO7, FBXW5, FBXW9, FCGR3A, FCHO1, FCHSD1, FCRL1, FDXR, FEM1A, FERMT3, FES, FGD2, FGD3, FGR, FHIP1B, FIBP, FKBP4, FKBP8, FLAD1, FLII, FLNA, FLOT1, FLOT2, FLVCR1, FOXRED1, FOXS1, FPGS, FRMD8, FSCN1, FTSJ3, FUBP3, FURIN, FUZ, FXR2, FYB1, FYCO1, G6PC3, GALE, GALK1, GALNT10, GALNT3, GAMT, GANAB, GAPDH, GARS1, GATAD2A, GATAD2B, GATB, GATD1, GATD3, GBA1, GBF1, GBP5, GCC1, GCLC, GCLM, GCN1, GCNT1, GCNT2, GDF9, GDI1, GEMIN6, GEMIN7, GFER, GFUS, GGA1, GGA3, GHDC, GID8, GIT1, GK5, GLI4, GLMP, GLRX5, GLYCTK, GMEB2, GMIP, GMPPB, GMPR2, GNA11, GNAI2, GNB1, GNB2, GNB5, GNL1, GNL2, GNPNAT1, GORASP1, GPAA1, GPAT4, GPC3, GPD1L, GPI, GPKOW, GPM6A, GPN2, GPR108, GPR137, GPR35, GPS1, GPSM3, GRAMD1A, GRAMD4, GRB10, GRIPAP1, GRK2, GRK6, GRPEL1, GRWD1, GSDMD, GSN, GSTZ1, GTF2E1, GTF2F1, GTF2H1, GTF3C5, GTPBP1, GUCD1, GYG1, H1-10, H1-3, H1-5, H2AC6, H2BC18, H2BC5, H6PD, HACD3, HAGH, HARBI1, HARS1, HAVCR2, HAX1, HCAR1, HCFC1, HCK, HCLS1, HDAC1, HDAC4, HDAC5, HDGF, HDGFL2, HDHD5, HDLBP, HERC5, HEXD, HEXIM1, HGH1, HGS, HINFP, HIP1R, HIRA, HIVEP3, HK2, HK3, HLX, HM13, HMOX1, HMOX2, HNRNPF, HPCAL1, HPS1, HPS5, HPS6, HPSE, HR, HS1BP3, HS3ST1, HS6ST1, HSD17B4, HSD3B7, HSF1, HSF4, HSP90AA1, HSP90AB1, HSP90B1, HSPA1A, HSPA2, HSPA4, HSPA5, HSPA6, HSPBP1, HSPH1, HTT, HYAL2, HYOU1, IBA57, ICAM3, IDH2, IDO1, IFFO1, IFI35, IFI44, IFI6, IFIH1, IFIT2, IFIT3, IFIT5, IFRD2, IFT54, IGF2R, IGHMBP2, IGSF8, IKBKB, IKZF1, IL12RB1, IL15, IL16, IL17RC, IL18BP, IL21R, IL23A, IL27, IL27RA, IL6, ILF2, IMP4, IMPA2, ING1, INPP4A, INPP5E, INPPL1, INTS1, INTS15, INTS3, INTS5, IPO13, IPO4, IPO9, IRAK1, IRF2, IRF2BPL, IRF3, IRF5, IRF8, IRF9, ISG15, ISG20L2, ITGAX, ITGB2, ITGB7, ITPK1, ITPR3, ITSN1, IWS1, JAK3, JMJD6, KAT2A, KAT5, KATNB1, KCNJ15, KCNK6, KCNK7, KCNN4, KCTD5, KDELR3, KDM5B, KEAP1, KHNYN, KIAA0930, KIAA2013, KIF5C, KISS1R, KLF7, KLHDC4, KLHL12, KLHL17, KLHL26, KLRG2, KMT2D, KPNA2, KPTN, KRCC1, KRI1, KYNU, L3MBTL2, LAMP1, LAP3, LAT2, LATS2, LDB1, LDLRAP1, LEMD2, LETM1, LETMD1, LGALS3BP, LHPP, LIG1, LIG3, LIMD1, LIMK1, LIMK2, LITAF, LLGL1, LMAN2, LMBR1L, LMF1, LMF2, LMNA, LMNB1, LMNB2, LMO1, LMO2, LONP1, LONP2, LPAR2, LPAR5, LPCAT2, LPIN2, LRCH4, LRG1, LRP10, LRP5, LRP8, LRPAP1, LRRC1, LRRC24, LRRC41, LRRC59, LRRC61, LRRC8A, LRRK2, LRRN4CL, LRSAM1, LRWD1, LSR, LTA4H, LTB, LTBR, LTF, LYL1, LYN, LYPLA1, LYPLA2, LYSMD2, LZTR1, LZTS2, LZTS3, MACIR, MAD1L1, MAD2L1BP, MADD, MAEA, MAFB, MAFG, MAN2A2, MAP1S, MAP2K3, MAP3K11, MAP3K6, MAP4K1, MAP4K2, MAP7D1, MAPK1, MAPK11, MAPK7, MAPKAPK2, MAPKAPK3, MAPKBP1, MARCKSL1, MARS2, MAST2, MAZ, MBD2, MBD3, MCAT, MCF2L, MCM3AP, MCRIP1, MED12, MED14, MED15, MED16, MED24, MED25, MED7, MED8, MEF2D, MEN1, MEPCE, METTL25B, MFAP1, MFHAS1, MFN2, MFSD12, MGAM, MGAT1, MGAT4B, MICAL1, MICALL1, MID1IP1, MIDEAS, MIEF1, MIEF2, MIF4GD, MIGA2, MIIP, MIPOL1, MKNK1, MLF2, MLKL, MLLT1, MLST8, MLX, MMAA, MMACHC, MMP25, MMS19, MOB2, MOB3C, MOCS1, MOCS3, MOGS, MON1A, MON1B, MORC2, MOV10, MPI, MPP1, MPST, MPV17L2, MRM2, MRM3, MRPL37, MRTO4, MS4A1, MST1R, MTA2, MTCH1, MTCL1, MTG2, MTHFD1L, MTHFR, MTMR3, MTMR4, MUL1, MUS81, MVB12A, MVP, MX1, MX2, MYBBP1A, MYBL2, MYBPH, MYC, MYD88, MYDGF, MYH10, MYH9, MYO1C, MYO1G, MYOF, NAA60, NAB2, NACC1, NACC2, NADK, NADSYN1, NAGK, NAGPA, NAIP, NAMPT, NAP1L4, NAPA, NARF, NAT10, NAV1, NBEAL2, NCBP1, NCDN, NCF1, NCK2, NCKAP1L, NCKIPSD, NCLN, NCOA1, NDOR1, NDRG1, NDST1, NDUFAF5, NDUFS1, NDUFV1, NEDD4L, NEIL1, NEK6, NEK8, NELFB, NEU1, NFE2, NFE2L1, NFIL3, NFIX, NHERF1, NID2, NIF3L1, NIN, NISCH, NLRC5, NLRP12, NLRX1, NMI, NMT1, NOA1, NOC2L, NOC4L, NOD1, NOD2, NOL3, NOL4L, NOL6, NOP14, NOP9, NOTCH3, NPHP1, NPLOC4, NPRL3, NR1H2, NR1I3, NR2C2AP, NRBP2, NSMF, NSUN2, NSUN5, NT5C3A, NUB1, NUDCD3, NUDT22, NUDT3, NUDT7, NUGGC, NUMA1, NUMBL, NUP188, NUP205, NUP210, NUP62, NUPR1, NXF1, OAF, OAS2, OAT, OGFR, OLFML3, OLR1, ORAI1, ORAI3, OTOA, OTUB2, OTUD4, OTUD5, OXNAD1, P2RX4, P2RY6, P3H1, P4HA2, PAAF1, PACC1, PACS2, PACSIN3, PADI3, PAF1, PAFAH2, PANK4, PANX1, PAPSS2, PAQR4, PARM1, PARN, PARP6, PARP9, PARS2, PCBP1, PCID2, PCNX3, PCSK7, PDCD2, PDHX, PDIA3, PDIA4, PDIA6, PDLIM7, PDP2, PDSS2, PDXDC1, PDXK, PECR, PELP1, PES1, PEX16, PEX5, PFKFB1, PFKFB4, PFKP, PGAM1, PGAM5, PGAP2, PGGHG, PGS1, PHB1, PHB2, PHC2, PHF1, PHF2, PHLDA3, PHLDB1, PI4KA, PI4KB, PIAS4, PICK1, PIEZO1, PIGO, PIGQ, PIGT, PIGU, PIGV, PIK3AP1, PIK3C2B, PIK3CD, PIK3R4, PIM1, PIM3, PINK1, PIP4P1, PITPNA, PITPNM1, PITPNM2, PKLR, PKM, PKN1, PKNOX1, PLA2G4A, PLAC8, PLCB3, PLEC, PLEKHA4, PLEKHF2, PLEKHM1, PLEKHM2, PLEKHN1, PLIN2, PLIN3, PLK2, PLOD1, PLOD3, PLPBP, PLSCR1, PMM1, PMPCA, PNPLA2, PNPLA6, PNPLA7, PNPT1, POFUT2, POLD1, POLD2, POLD3, POLL, POLR1A, POLR1B, POLR1G, POLR2E, POLR3A, POLR3E, POMGNT1, POMT1, POMT2, POR, PPA1, PPARD, PPFIA1, PPIL2, PPIP5K1, PPM1G, PPM1M, PPP1R10, PPP1R11, PPP1R12C, PPP1R8, PPP2R5B, PPP4R1, PPP5C, PPRC1, PRAF2, PRCC, PREB, PREP, PRICKLE3, PRKCD, PRKCSH, PRKDC, PRMT5, PRMT7, PRPF19, PRPF4, PRPF6, PRPF8, PRPSAP1, PRR5, PRX, PSKH1, PSMB10, PSMB8, PSMC1, PSMC3, PSMC5, PSMD2, PSMD3, PSMD4, PSMD9, PSMF1, PSTPIP2, PTBP1, PTGES2, PTK2, PTK2B, PTOV1, PTPN1, PTPN6, PTPRCAP, PTPRO, PUF60, PUS1, PWWP2B, PWWP3A, PYCR1, PYGB, PYM1, QRICH1, QTRT1, R3HDM4, RAB11FIP3, RAB12, RAB1B, RAB20, RAB40C, RAB5C, RAB7A, RAB8A, RAB9A, RABEP2, RABGGTA, RAC2, RAD52, RAD9A, RAF1, RAI1, RALY, RANBP3, RANGAP1, RAP1GAP, RAP1GDS1, RARA, RARG, RASA3, RASSF4, RAVER2, RBBP5, RBCK1, RBM10, RBM14, RBM17, RBM19, RBM22, RBM38, RCC1L, RCC2, RCE1, RCHY1, RCL1, RDM1, REEP4, RELA, RELB, RELT, RETREG2, RFC2, RFNG, RFXANK, RGP1, RGS14, RGS19, RGS9, RHBDF2, RIC1, RIC8A, RIN2, RIPK1, RMDN3, RNASEL, RNF114, RNF121, RNF122, RNF126, RNF166, RNF19B, RNF20, RNF213, RNF25, RNF26, RNF4, RNF40, RNF6, RNF8, RNPEP, RNPEPL1, ROGDI, RPA2, RPAP1, RPN2, RPS6KA1, RRAGA, RRBP1, RREB1, RRP1, RRP12, RRP7A, RRP9, RSAD2, RSPH1, RSPO1, RSRP1, RTCB, RTN2, RTN4RL2, RTP4, RUBCN, RUFY4, RUSC1, RUSF1, RUVBL1, RUVBL2, RXRB, SAC3D1, SACK1H, SAE1, SAMD9, SAMM50, SARM1, SARS1, SART1, SART3, SBF1, SBNO2, SCAMP4, SCAMP5, SCAP, SCARF1, SCLY, SCNN1B, SCO2, SCYL1, SDAD1, SDC3, SDC4, SDF2L1, SDF4, SDHAF2, SDS, SEC23A, SEC24C, SEC61A1, SELENOO, SELL, SEMA4B, SEMA4D, SEPTIN9, SERINC2, SERPINB1, SERPINB9, SERPING1, SERTAD1, SESTD1, SF3A1, SF3A2, SFRP5, SGTA, SH2B2, SH2D1B, SH3BP2, SH3BP5, SH3GLB2, SH3TC1, SHANK2, SHFL, SIDT2, SIGLEC1, SIGMAR1, SIN3B, SIPA1, SIPA1L1, SIRT2, SIRT6, SIT1, SLAMF7, SLBP, SLC11A1, SLC12A7, SLC12A9, SLC13A5, SLC15A4, SLC16A13, SLC16A3, SLC17A9, SLC1A3, SLC25A11, SLC25A19, SLC25A28, SLC25A29, SLC25A35, SLC25A37, SLC25A38, SLC25A39, SLC26A6, SLC27A4, SLC2A1, SLC2A6, SLC2A8, SLC35B2, SLC35D4, SLC35E2B, SLC35H1, SLC37A1, SLC37A4, SLC38A10, SLC38A7, SLC39A1, SLC39A7, SLC3A2, SLC43A3, SLC49A3, SLC4A1AP, SLC4A2, SLC5A6, SLC61A1, SLC66A1, SLC66A2, SLC68A1, SLC6A9, SLC7A5, SLX4, SLX9, SMARCA4, SMARCAL1, SMARCB1, SMARCD2, SMCHD1, SMG5, SMG9, SMPD4, SMYD5, SNAP29, SNAPC3, SNAPC4, SNRNP200, SNRNP40, SNRPA, SNTB2, SNX18, SNX19, SOCS1, SOCS2, SOCS3, SOCS6, SORL1, SP1, SP110, SPART, SPATA2L, SPG7, SPHK2, SPI1, SPNS1, SPOUT1, SPPL2B, SPRED2, SPRYD3, SPSB2, SPTLC1, SPTLC2, SRD5A1, SRF, SRP68, SRPRA, SRRD, SRRT, SRSF4, SSRP1, ST3GAL1, ST6GALNAC4, STARD3, STARD3NL, STARD5, STARD7, STARD8, STAT1, STAT2, STAT3, STAT5A, STAU1, STIM1, STK10, STK11, STK16, STK25, STK35, STMN1, STOML1, STOML2, STRADA, STRIP1, STRN4, STX11, STX17, STX4, STXBP1, STXBP2, SUPT5H, SUPT6H, SURF4, SURF6, SYMPK, SYN3, SYNE3, SYNE4, SYNGR2, SYT17, SYVN1, SZT2, TAB1, TACSTD2, TADA3, TAF1C, TAF6, TAGAP, TAOK2, TAP1, TAP2, TAPBP, TARBP2, TARS1, TARS2, TASL, TBC1D10B, TBC1D14, TBC1D17, TBC1D22A, TBCD, TBL2, TBL3, TCAP, TCF3, TCFL5, TCN1, TCN2, TCTA, TDRD7, TENT4A, TENT5C, TEPSIN, TERF2IP, TESK1, TEX2, TFEB, TGFBI, TGFBRAP1, TGM1, THAP11, THAP3, THAP4, THAP7, THEM4, THEM6, THEMIS2, THOC3, THOC5, THOC6, THRA, THTPA, THYN1, TICAM1, TIFA, TIMELESS, TIMM44, TIMMDC1, TJP3, TLCD1, TLN1, TMC6, TMC8, TMCO4, TMCO6, TMED1, TMED3, TMED9, TMEM101, TMEM106A, TMEM106C, TMEM115, TMEM120A, TMEM127, TMEM129, TMEM132A, TMEM150B, TMEM156, TMEM161A, TMEM175, TMEM181, TMEM184B, TMEM185B, TMEM187, TMEM203, TMEM214, TMEM229B, TMEM238, TMEM250, TMEM255A, TMEM259, TMEM268, TMEM87A, TMEM9, TMEM94, TMOD2, TMUB2, TMX2, TNF, TNFRSF13C, TNFRSF1A, TNFSF13B, TNIP2, TNRC6A, TNS2, TOLLIP, TOMM34, TOMM40, TOMM40L, TOP3A, TOP3B, TOR2A, TOX, TOX4, TRABD, TRADD, TRAF2, TRAF3IP2, TRAF4, TRAF7, TRAFD1, TRANK1, TRAP1, TRAPPC11, TRAPPC12, TRAPPC14, TREX1, TRIB1, TRIB3, TRIM21, TRIM25, TRIM26, TRIM38, TRIM47, TRIM5, TRIP10, TRMT1, TRMT61A, TRMU, TRPC3, TRPM2, TRPV2, TRRAP, TSC1, TSC2, TSEN54, TSPAN17, TSR1, TSR3, TSSC4, TST, TTC19, TTC4, TTI1, TTLL1, TTLL12, TTYH3, TUBB3, TUBB4B, TUBGCP2, TUFM, TWNK, TXLNA, TXNDC16, TXNRD1, TXNRD2, TYK2, TYSND1, UBA1, UBA7, UBAC1, UBALD1, UBALD2, UBAP1, UBC, UBE2J1, UBE2J2, UBE2L6, UBFD1, UBIAD1, UBOX5, UBR4, UBTD1, UBTF, UCK1, UCKL1, UGP2, UNC13D, UNC45A, UNC93B1, UPB1, UPP1, UQCRC1, URB2, URM1, UROD, USP10, USP11, USP19, USP21, USP4, USP48, USP5, UTP4, UVSSA, VAC14, VARS1, VARS2, VASP, VCL, VCP, VCPIP1, VDAC1, VMA12, VPS11, VPS16, VPS18, VPS25, VPS26B, VPS52, WARS1, WDFY4, WDR1, WDR18, WDR26, WDR3, WDR5, WDR55, WDR59, WDR77, WDR81, WDR82, WDR83, WIPI2, WNK1, WRAP53, WRNIP1, WWP2, XAB2, XAF1, XPNPEP1, XPO6, XYLT2, YARS1, YIF1B, YIPF2, YJU2, YJU2B, YTHDF1, YWHAH, ZBTB17, ZBTB32, ZBTB40, ZBTB48, ZBTB7A, ZBTB7B, ZBTB7C, ZC3H10, ZC3H18, ZC3HC1, ZDHHC16, ZDHHC21, ZDHHC24, ZDHHC5, ZER1, ZFPL1, ZFTRAF1, ZFYVE19, ZFYVE27, ZGPAT, ZNF212, ZNF26, ZNF274, ZNF276, ZNF335, ZNF384, ZNF408, ZNF410, ZNF414, ZNF598, ZNF618, ZNF622, ZNF646, ZNF668, ZNF692, ZNF7, ZNF746, ZNF784, ZNFX1, ZNHIT3, ZNRF3, ZPR1, ZSWIM1, ZUP1
Column: DataSheet_1.xlsx-CD14_D7-Unnamed_1
Caption: and 39 at day 15 (14 upregulated and 25 downregulated) ( Figure 3A ; **Supplementary File 1**)  Click here for additional data file

Paper: PMC10619675 (part 4 of 5)
